Paper: PMC11747213
Gene lists read by software from the paper's tables and supplementary files (Rummagene). Names were converted to human gene symbols, whatever the organism studied; row order is not kept.

Column: fgene-15-1510932.nxml-TABLE_3-Population
Genes (12): NOS2, PDGFRB, EGLN1, BHLHE41, CYP17A1, ANGPTL4, VEGFA, EDNRA, ADAM17, HMOX2, PRKAA2, THRB
